Source: Rummagene, which extracts columns of genes from supplementary tables. Genes are given as human symbols even where the study used another organism, and not in the table's order.

Genes (6): PSMC5, SCN1B, FOXA1, KIAA0753, PTPN2, CD33
Column: CAM4-9-3563-s008.docx-0-Male_BMI; CAM4-9-3563-s011.doc-1-Male_BMI
Caption: CD33, PSMC5, and PTPN2 might be largely driven by some specific individual variants (Table **S2**)  Table S2  Click here for additional data file

Genes (5): KIAA0753, CD33, PSMC5, FOXA1, SCN1B
Column: CAM4-9-3563-s009.docx-0-Unnamed_0; CAM4-9-3563-s011.doc-2-Unnamed_0
Caption: PTPN2 might be largely driven by some specific individual variants (Table S2). In Tables **S3A**  Table S3A  Click here for additional data file

Paper: PMC7221445
